Paper: PMC3638713 (part 15 of 31)
Gene lists read by software from the paper's tables and supplementary files (Rummagene). Names were converted to human gene symbols, whatever the organism studied; row order is not kept.

Column: OTT-6-447-S4.xml.xls-t-test_p-value_threshold_0_01-Unnamed_138
Caption: Health. The fold changes of genes that were upregulated in cancer are also reported (**Supplementary Table 4**)  The fold change of genes that were upregulated in cancer
Genes (1346): PSMA7, G3BP1, POLR2H, TSLIG3A, B3GALT4, ENTPD6, NADSYN1, NEDD4L, TMF1, SYNRG, TRAPPC10, PLS1, PRPF40A, E2F8, ARFGEF1, GON4L, CASZ1, ETNK1, PIP5K1B, RAB12, ANKS3, FIGNL1, TAF5L, CDC25C, TSPAN1, CSNK1A1, ZNG1B, SRC, PSMD2, HSPA4, AFDN, TRIM2, DGAT1, GLCCI1, TUG1, NAA25, SCAMP1, FDPS, NAB1, POC1B, PYGB, ACBD5, GALNT4, RNPC3, ACTN4, BAIAP2L2, ATP2A2, B3GNT3, RPAP2, FSAF1, WASHC2A, MGA, NDUFB1, NDUFB4, HECTD1, MAPK14, HNRNPD, PTMA, PANK1, MAPK3, SIPA1L2, CUL5, PPP1R2, ELF4, ZNG1A, BRCA1, COL7A1, AP4E1, ATAD2, RNF213, UBR5, SLTM, MRAP2, CHD7, KIF1B, AP5M1, MYO10, TNRC6B, ZNF200, DPP3, NANS, GALNT5, PPP6R3, ABCA12, ESPL1, FBH1, CLOCK, TMCO4, SPAG5, SFT2D3, KDM5A, ASB7, FZD5, GGCT, AFF4, PER3, TES, HTATIP2, CCDC125, RAE1, TRIM11, WDR55, TMEM63A, BRWD1, DPP8, ORMDL1, IER3, RRM1, VPS13C, USP46, KPNB1, CLIC1, SUGP2, PIN4, ZNF562, CLIP1, TNPO1, FANCL, ZCRB1, TBL1XR1, SLC4A11, MBNL3, NBPF10, EZH2, IFIH1, ARGLU1, S100A6, UBXN4, RSRC2, TET3, TULP3, CIT, ZNG1E, CPT1B, KIF23, INO80D, GALNT7, ATP1B1, SLC12A2, GPR35, OGT, PKN2, ATG16L1, TMEM54, ABCC5, PCGF3, GSK3B, AP1S1, ASL, SHROOM3, DDX31, ZNF182, TRIM25, NBPF11, TWF1, APLP2, MADD, USP7, CTNNA1, PTPRH, RAB40B, SPATS2L, SLC26A6, TMEM92, CCDC14, USP6, TEP1, CYP3A5, MACROH2A1, HLA-A, PPARD, GSKIP, RPS24, ARMC8, GALE, RMC1, TCF7L2, TRPM7, SSX2IP, MARVELD2, RGPD3, SYS1, SLC17A5, EPRS1, ZNF292, GLRX2, HJURP, GNAQ, SGSM3, C1orf116, PA2G4, RNASEL, CUX1, CEP350, KRT19, DSCC1, SPINT2, NEMF, UNG, GRAMD2B, CCAR1, CD207, ZNF57, ZNF587, TMPRSS4, CDK5RAP1, TMEM80, SUZ12, STRN, GGPS1, YWHAH, TAOK3, ORC6, PNPLA5, AGR3, IARS2, SSBP3, RASAL2, WDR26, METTL17, ARHGAP26, BLCAP, PSMG4, TOR2A, POLG, ASXL1, STIL, TFPT, CCDC30, RAPGEF2, PTPRR, CYP51A1, SORT1, SLC11A2, KDELR2, SIRT7, SP140L, ATP6V0A2, WIPI2, PFKP, TBC1D2B, SETD5, LUC7L, PDLIM5, CD164, ARB2A, SNRPE, MECOM, ANKRD10, GPATCH2, ARHGEF38, ERGIC1, EPS8L3, NCOA2, OSBPL7, DSC2, PJVK, LUZP1, NAPB, DHFR, RALA, PON2, MTARC1, HSPBAP1, EIF3B, CTSE, SH2D4A, CTCFL, DNAJC17, SESTD1, ARPC5, TM9SF3, NEIL3, SSU72, CORO2A, RGPD5, PIAS3, PCTP, TNRC6A, KIAA0319L, AKAP13, DNM2, DENND11, KRT8, OTUD4, MASTL, ZDHHC5, GPATCH1, SEMA6A, NSDHL, SMC2, SLC40A1, FBXL17, DENND10, PDE4D, OXLD1, HNRNPH3, SMC5, NMRK1, FMO5, PPIG, CMPK1, SON, STARD4, FAT1, RREB1, CXADR, RRN3, NT5E, RANBP2, MSI2, HOXC5, CELF1, HMG20B, XPO1, TTC13, SHCBP1, NDUFS6, ESCO1, CCNB1, CDK7, TMEM219, SPTLC2, INTS8, RFWD3, GPSM2, MICAL1, NCAPH, LCORL, THRAP3, NUSAP1, NSD3, ZCCHC10, DCAF8, LRBA, RGPD4, CHEK1, LRRFIP1, LUC7L2, CEP55, SLC6A8, MAP3K2, DMAC2, U2SURP, YWHAZ, CNOT8, ZNF462, KIF11, GTF3C3, CENPE, PNN, EIF4E2, PLCB4, EIF4G3, ZNF746, XPNPEP1, BCL10, AP1B1, SMC1A, NFE2L1, H3C4, MLLT3, YARS2, POLR2B, MTF2, ZRANB2, KCNK1, PPP2R2A, FOSL2, ALDOA, DAZAP2, NIT2, TJP2, DNAJB12, RAB22A, KANSL1, GINS1, ANG, CAND1, INPP5F, MSH5, EXOSC1, ATL3, TRAPPC8, AKNA, PTPA, DGKQ, ZFP91, DR1, SPC25, JUP, APMAP, CXCL16, SEC16A, RNF149, TRANK1, TNFRSF10A, LPP, LARP4B, MDM4, CGN, ZBTB20, SPATA6L, PRELID3B, MUC13, IARS1, AAGAB, HMGB2, DOCK5, ZNF195, CALML4, FAM133B, THOC6, MRPS16, USP4, RALGAPB, NOL9, STRAP, TMEM164, ATP11B, MAPK6, PFN1, KDM4A, TPM3, SLC5A3, PNISR, PIMREG, FAM120A, F11R, USP14, POMT1, JRK, SRSF2, VAPB, BECN1, LRP1, POGK, MESD, BRIP1, PPP2R5C, ERI2, CLDN18, SSH3, KNTC1, PIK3C2A, CCT6A, PSMG3, DNM1L, LMNB1, DYNLRB1, ATP6V1C1, COG2, INIP, DNAAF5, CTTN, CNOT11, TAGLN2, SLC16A3, FBXO21, OCIAD2, PDSS1, MYO5B, H2BC5, OSBPL3, MDH1, SGO2, ABHD17C, PBRM1, ANAPC7, ATXN1, ZWINT, KDM4C, PABIR2, RBBP6, CPSF3, SRSF1, UBR4, EHF, ECPAS, KLF5, PRKD2, PRR14L, EFNA5, SNRPG, WRAP73, RAB18, CD46, PTPRF, MPZL1, SLX4IP, UBE2T, CWC22, KCNMB3, RBM25, ACOT8, FER, METTL26, JPT1, FBXO9, SREK1, PRKCI, QSOX1, MAD2L1, ACTB, TMEM161B, RAB3GAP2, NUP54, TMCO1, WDR33, FCHO2, ACYP1, PTPN14, RALY, MCU, RPE, PHKB, SLC25A44, HNRNPA2B1, PPIP5K1, CCNB2, GID4, ZNG1F, DENND3, USP48, NEO1, UBLCP1, FAM111A, TXN, POC1A, RIC8B, CAMK2D, LNPK, KIFC1, NELFCD, C9orf152, CFL1, DCAF7, PTCD3, TACC2, ZCCHC7, METTL13, NKIRAS2, SURF1, AARS2, S100P, SERINC5, RAVER2, BIK, ZWILCH, RAB27B, ARPC3, DBF4, LIPH, GOLIM4, SH3BP2, MCTP2, CPT2, KIF21A, MKI67, PLK4, CASK, ICA1, CELSR1, GGA1, ZC3H11A, STAMBPL1, RBBP4, SORL1, AKAP1, CFAP44, EIF3M, MIS18A, NUMB, HELLS, CPSF6, UBE2Q1, TRAF4, LCOR, TENT5A, DOCK8, RPAP3, VPS13A, AVL9, BAP1, MPHOSPH8, SETD2, SLC1A5, MED6, CCNA2, SMCHD1, HNRNPA1, BIRC5, CKAP2, PTGER1, SEC23IP, UHRF1, PRRC2C, ILKAP, ZNF75D, RETSAT, APAF1, ZMYND8, DHX36, SF3B1, BCAN, IQGAP1, SBF2, NACC1, AP2B1, NBPF9, PHYKPL, NUP205, TAX1BP1, FARSB, TOP2A, CDCA3, SRSF10, LNPEP, USP34, CDK12, PPP2R5E, ZFC3H1, TMEM50A, TOP6BL, GEN1, PILRB, RAB14, CCNL2, EIF5B, CHD1L, BRCA2, RFX5, MEGF10, RAD51, MCM4, ZNF605, LPCAT4, SASS6, SMAGP, NDUFS4, TPR, KIF20A, UBAC2, SPIRE2, RESF1, VTI1A, DTL, SLC35A2, RBM34, ACER3, BRCC3, GSR, TECPR1, DCLRE1C, SMC4, CUL3, RAD18, CNOT6, BARD1, ZDHHC9, RNF141, ZNF700, PDCL, MIS18BP1, GEMIN7, SMS, ULBP2, BDH1, HSPA14, RAD51AP1, RPP14, GOLGA6L9, KLF4, ZNF564, SNRPA1, GIGYF2, TUBA1B, FANCI, LGALS4, LSM12, HP1BP3, SPDEF, CLCN5, MRPS35, VPS8, EXOC1, MREG, RDH5, SLC30A7, TRA2A, NUDT16L1, CTPS2, TMEM62, MLPH, SH3BGRL2, SKIC8, WSB1, STT3B, CDS1, SETD4, POLQ, ABCC1, NDC80, INF2, IBTK, TMEM165, TUBA1C, HERC2, PRRC1, DENR, ZNF224, BAIAP2L1, SUPT7L, MTCH2, SIRT5, LMNB2, INTS9, NAPG, BCOR, LRCH1, MELK, CNOT4, CCDC12, ANLN, UEVLD, CERS6, GAR1, SGO1, USP16, TMC7, TENT2, SPG7, BTAF1, KIF4A, ZBTB37, TACC3, REG4, PGBD2, HK2, ATXN7L3B, HS3ST1, ZFYVE28, ACSL3, CATSPER2, NUB1, EPB41, AGR2, ZNF207, XPO7, GALNT1, SMARCA4, BUB3, ENGASE, LMO7, GRSF1, LASP1, AASDH, SOX9, CGAS, HNRNPUL1, TFG, N4BP2L2, LEO1, DENND1B, PKP4, VGLL4, GPD2, TIA1, MYH14, SDHC, SDCCAG8, MET, E2F7, ZDHHC23, RALBP1, RASA2, PARP4, YTHDF2, TSPAN8, SCAF11, NCAPH2, AACS, ZNF518A, ACTR3, SNRNP200, TMTC2, FBXO38, SAPCD1, CKS2, MRS2, ZNF408, PREP, LMNA, CDC25A, ANKS4B, LUC7L3, CEP192, PAGR1, CDYL, GNS, ZNF586, KDM1A, DENND2B, AP1G2, STK24, LARP7, KPNA2, HNRNPU, BUB1, MED1, ABCC10, SHMT1, SLC25A29, NBN, PTK2, USP24, EP400, DLG1, OTULIN, NMNAT1, FNIP2, RETREG2, ZBED6, SELENOI, ASAP2, TTC22, ASPM, CTNNB1, KDM7A, PLEK2, GRIPAP1, NXF2, CCDC150, TRIM33, DDX60L, INTS10, SLC44A1, RRM2, GLCE, USH1C, MBP, MBOAT2, STRBP, CCNE1, CHPF2, VRK1, PNRC2, RPIA, PTBP3, TRNT1, BROX, AGFG1, EHBP1L1, REPIN1, NFE2L3, NUF2, CALR, RTCB, SP3, POU2F1, CHD2, SLC25A14, ZNF226, KHDC4, CABLES1, SCAF4, CDKN3, SRP72, FANCM, H2AC7, ZBTB7A, ESRP1, POF1B, ENSA, PCLAF, ARFIP1, ZMIZ2, CDCA2, CEP97, USP18, XIAP, STYK1, CDC20, FOXL1, CRACD, NMI, ZDHHC13, HDHD3, PLEKHH1, BACE2, GPATCH8, CIZ1, RGPD6, ARFGEF3, GFUS, PCYT1A, TRIM31, FASTK, SRSF11, MAP3K13, MMP14, HES1, TRMO, BUB1B, CLCN3, GUCA2A, DEPDC1, GSAP, DDX42, ACTRT3, COQ7, PROC, UBN1, TAF15, FASTKD1, ZNF451, TMEM87A, LAMB3, TBC1D8B, TIGD1, WDHD1, ANAPC4, ARPC5L, ARID4B, ANKRD22, ACBD3, C6orf136, USP3, PRIM2, MAL2, MST1R, LSM14A, POU2AF3, SFPQ, PARP6, SLC35A1, CENPK, MRRF, GOLGA3, PLEKHA6, CLSTN1, VPS37B, AIMP1, CDK11A, SERINC2, E2F1, NDC1, CDHR5, PDPK1, STK26, FRYL, OGA, FERMT1, LYPLA1, NXF2B, RAD21, CENPM, SDR16C5, NBPF12, PRDM10, YY1AP1, PRR15, MAST4, SVBP, UBAP2L, THOC2, NOP58, ZC3HAV1, TCF20, SMPD3, RACGAP1, PDCL3, IQGAP3, CSE1L, S100A16, FUS, PSMA3, CSTF3, CHTOP, CAPN5, MTBP, SYT13, TPX2, SS18, HNRNPLL, ZFR, SRSF4, NQO1, XPA, PHKG2, NDUFB2, GTSE1, TFF1, PI4K2B, CAPN10, ZBTB7C, PCNP, BOD1L1, DCP2, CAPN8, BTBD10, ATAD5, MICALL2, ALDH18A1, CD55, KIAA2013, SCP2, CBX3, SUMO1, ZNF341, NAPEPLD, PRKAB1, VSIG10, SF1, GUSB, TMEM41B, LPAR5, STXBP2, SRSF7, H3-3A, ABLIM1, HDAC1, DNAJC7, VOPP1, IL17RA, PPFIA1, PPP4R3A, ZDHHC21, FOXM1, PPA2, ELF3, PTAR1, HNRNPC, ST6GALNAC1, MTFR2, FAM120AOS, CPTP, LGALS3BP, LRCH3, RC3H1, HPS3, ANKHD1, BRI3BP, ERCC5, MGST3, ECT2, YIPF6, CNOT9, WDR11, BLM, PCDH1, VPS53, PCBP2, KIF20B, HMGCR, LIMK2, TUT7, NBPF1, IRGQ, BICDL1, EZR, PSMB7, TEDC1, RPL10A, SLC2A1, POLR3E, CYP2J2, NSD2, ERBB3, EXOC6, FAM114A1, FMN1, DIDO1, NIPSNAP3A, TRAF2, DDX27, MCM7, ARHGAP12, TLCD1, TOX4, RAN, LZIC, GALNT12, RAB3IP, TMEM87B, RBM47, HDGF, CACFD1, CSNK1G1, ATAD2B, MTM1, ZMYM3, TBC1D7, PDIA3, DCAF6, FAM91A1, RIOK3, RGPD2, PDXDC1, COX20, MMP8, CMTM6, DROSHA, PSMA5, TRPM4, RASSF6, GNPNAT1, MFSD6, VPS13D, RAB2A, CCDC93, ITPR3, RO60, PLAC8, TTC17, CUL2, KMT5A, IFI6, RBM12B, DNAJC10, PLA2G10, ADNP2, RAB4B, PRR11, RAMAC, TTK, HMGCS1, TARDBP, DENND2D, QRICH1, FOXP1, KATNBL1, AKAP10, FDFT1, UHMK1, MICU1, LGALS3, RAB11FIP1, SUB1, CPAP, NEMP1, BCAS1, PLCXD2, SNW1, RBM10, SLC22A3, PDE12, ADPRS, SPRING1, PRKAA1, PSME4, GMDS, NBR1, ABCC3, ILRUN, SFI1, SART3, KRR1, ERN2, ZFP62, PMF1, NCAPG, PLOD3, DQX1, PRC1, QTGAL, ADGRL1, CCT8, MCM3, SQLE, NUDT12, CPD, CEP295, GOLGA2, AK9, HIPK2, EXO1, FBXO7, LYAR, CRIPT, PRP4K, ERICH1, ZMYM2, CSNK2A1, DNMBP, PTBP1, REV1, LAMA3, C2CD5, WDR1, TOP1, SLC35F5, NOL4L, CDC42BPA, OR2W1, MID1, RNF43, NBPF8, PRKCA, FIP1L1, URI1, HMGB1, PIK3CB, TAX1BP3, BLTP2, CENPN, TMEM117, MROH1, TNFRSF21, INAVA, DLGAP5, CEP95, CLPX, IL13RA1, RGPD1, RICTOR, SLC35A3, GSS, CASP7, YWHAB, EXOSC3, FYRD1, UGP2, PWWP2A, DOHH, PHF20L1, SDHA, KIF14, CENPF, STK4, SEL1L3, SMG9, DGCR8, ZDHHC3, PHRF1, KLHL25, PTPRJ, CENPO, RALGAPA2, ETHE1, NKTR, CAPZA1, XPNPEP3, MVP, ARHGEF16, BPTF, WASF2, FANCD2, IK, TRMT6, PLEKHA1, BCR, BORA, RGPD8, ZMYND19, NSFL1C, SRGAP1, TARS2, YTHDF1, IVNS1ABP, KIF15, TXNDC9, TRMT13, MAGI1, NEK2, HERC4, GRTP1, SNAP23, MRPL35, MRPL52, FUBP1, FANK1, RCC1, KIAA1217, MMAA, MCM10, RSRP1, WASHC2C, POM121, DAAM1, TAF1A, SACK1D, NPEPL1, PRELID2, GNPAT, ARF4, MYO19, LMBR1, CDC14B, CEPT1, TSNAX, GFPT1, SUN1, ABHD5, LAD1, HNRNPL, SNX5, PABPC1, DNAJB14, PSMA4, RNF34, PIDD1, DIAPH2, MGLL, POM121C, CD177, TP53AIP1, PTK6, TFAP2A, RBM15, PRDM4, CLDN7, PERP, ANXA11, IDH1, KMT2E, CDK1, SPC24, RLIM, RAD50, EBP, MRPS5, IPPK, TRAFD1, STK10, NSUN5, ZNF644, G2E3, PTP4A2, FXYD3, DENND6A, OVOL2, FH, DICER1, GALNT3, LYN, ZFAND6, UBA6, ZMYM1, NET1, KNL1, NHLRC3, FGD4, CNOT2, NOP9, PDCD6

Column: OTT-6-447-S4.xml.xls-t-test_p-value_threshold_0_01-Unnamed_140
Caption: Health. The fold changes of genes that were upregulated in cancer are also reported (**Supplementary Table 4**)  The fold change of genes that were upregulated in cancer
Genes (828): LMO7, MTHFSD, BCL10, CAP1, TSPAN3, ALPK1, CEACAM6, DNAJC2, MFSD6, EIF5B, MYL12A, H2AC18, GFM1, GOT2, KHNYN, AURKA, ARID3B, NAB1, TRIQK, F2RL1, ETNK1, NAT1, HMGB1, IMPA1, BCL11B, USP38, SLC12A2, SPAG1, UBE2D3, SLC6A17, PFKFB2, OTULIN, TLE4, KMT2E, GEMIN8, ANXA2, GRSF1, FMN1, TMEM219, PDE4DIP, PRPF40A, CARNMT1, ZNF44, SLC41A2, PRKD2, SFPQ, AKAP11, MYO15B, SH3RF1, BCL2L14, OCIAD2, GTSE1, ERCC5, SIRAL1, USP3, USP33, PNN, USP25, ERBB3, FUBP3, TSPAN1, FGD4, DDAH1, UTP15, KYNU, USH1C, ENSA, RAD51AP1, LPCAT4, VWA5A, BOC, CCDC124, ARFIP1, BARD1, PGGT1B, GTF2B, CREB1, CENPC, GPATCH8, POU2AF3, OXR1, ABCC3, HTATIP2, JKAMP, NIPA2, ZBED6, SHFL, PDCD6, SRGAP1, SRI, GLMP, LRCH3, SRGAP2C, BCAN, SPG7, IL4R, TRIM14, PLA2G10, ATP2A2, XPO4, ZNF215, ESRP1, ACTR3, ADAM28, ZNF600, EFNA1, EIF2B5, STK3, TFF1, PKP2, YIPF6, NXF2B, RAB7A, RHPN2, SRSF10, FBXO46, RDH5, S100A4, SERPINB5, RSF1, ANKRD13A, SSH3, TSN, CPEB2, SEL1L3, VOPP1, TFDP1, PCSK6, FYRD1, DERL1, BORA, FZD5, RAP1B, MCM4, HIF1AN, SMURF1, PAXBP1, TSC22D1, PTCD1, NEMF, CCDC6, DTX3L, DNAH3, GFPT1, DUT, CCDC88C, ARF4, GANC, HPS3, RCOR3, UEVLD, LMTK2, TRIM15, RBM47, CDC42SE1, MVB12A, UHRF1, DAP3, COX17, PAFAH1B2, MTPN, MAGI1, SQSTM1, MRPL57, MISP, HPS4, EPS8L1, CNOT4, MYOF, VPS8, CORO1C, ANXA3, NUB1, RNF128, SMC6, CCDC59, CTNNA1, SLC38A6, SLC25A13, FOXP1, CENPI, POLD3, TSC1, PRKCI, H2AC19, YARS2, GNPTAB, CHMP2B, RPRD2, SLC17A9, IRF6, ADAM9, GDAP2, PKM, FANCA, WASHC3, ILDR1, DNASE1L1, PUM1, CNIH1, CPNE8, FADD, LMBRD2, LSM4, NR1I2, MCM6, MOB4, RASA2, TSPAN8, POLR2H, TMEM260, MPZL3, FBXO7, PPME1, OCLN, RBMXL1, NUDT15, IRAK3, TNPO1, CRIP1, PSMD1, RDM1, CYP2J2, HERC2, PKN2, OSBPL3, MAST4, CTNND1, SMAGP, CACYBP, SON, FOXQ1, PPARG, NIPSNAP3A, CCDC30, ZMYM1, LPAR5, SEMA7A, NUP62, GNAQ, NAE1, SACK1D, G3BP1, UFM1, PROCR, SURF1, NCOA6, HSPH1, ALG6, MICU2, DENR, SS18L1, NDUFB4, AMMECR1, RAPGEFL1, UPF3B, SLC25A12, IFT172, TRAPPC6B, MORF4L2, TRIB2, XIAP, MESD, CPSF6, TNFRSF25, TPM3, DNAJC13, GSS, GNG12, ERI2, PABIR2, ZDHHC13, SBF2, PPCS, SAP30L, FERMT1, ENOPH1, TRMT10C, PTBP3, THAP10, SMAD3, N4BP1, UBA6, DTD2, RALBP1, PRRC1, SMC4, ZNG1A, KLHL24, SKA3, FEM1C, PLEKHA7, CRYBG2, C1orf116, IL1R2, CORO2A, DIP2B, CERS6, IFNAR2, CABLES1, SUMF1, POF1B, CHD2, SMPD3, CIT, ZFYVE28, NIPA1, TMF1, H1-0, ENO2, ANAPC1, TMEM267, DLG1, OGT, RAP2B, NCAPG2, KCNH8, CELF1, SLC5A1, DQX1, TCHP, CCNE2, TNIK, YOD1, TPP2, PDCD10, CIP2A, ZC3H7B, EPS8L2, AP4B1, SULT1C2, GNL2, HCCS, PDS5B, GPBP1L1, FAM91A1, APAF1, NACC1, AGFG2, NPL, PSMB4, TMEM9B, HIGD1A, MTM1, TMEM165, RAB6A, TMEM154, OAS3, CHCHD7, SCAMP1, NACA, OBI1, TMEM45B, ACOT8, HRH2, RAPH1, CFLAR, ATAD2, MAGOH, MIOX, CFL1, TTF2, ZFC3H1, ZDHHC20, STK24, NFATC3, ZNF12, NXF2, SUGT1, ADAMTS6, SLC25A43, SNX19, CNOT1, SLC9A6, SPINT2, F5, CXCL8, MST1R, SRPK1, ZDHHC14, RBM26, SESTD1, NRP2, SPG11, VPS36, TWF1, TBX15, CARD10, PTPN22, UBE2Q1, ELOVL1, TMEM161B, KRAS, RPS11, ZNF805, GAR1, CYP3A43, METTL3, PTPN12, PDSS2, TRIM2, PRSS12, LUC7L2, SP3, THOC2, LYN, POLG, SFXN1, SGO1, ARGLU1, SP110, ADGRG1, PARP4, VILL, BTBD10, SPTAN1, ZC3H4, CUL4A, PAK4, UBE2K, NRDC, PSPC1, MTERF3, SPA17, TMEM106B, PAK2, CARD14, RASAL2, CHD1, ITGA2, GRAMD2B, TEP1, RTP4, HSD11B2, SLMAP, CD47, CUL2, RFC3, TUT7, BCL2L15, DYNLRB1, PAIP1, GLG1, MIB1, FXYD5, PAK1, PLS1, AGR2, PLK4, FUBP1, DYRK1A, LAMTOR3, CNOT2, CNNM4, KIF27, PAN3, CAMK2D, ERO1A, SDCBP2, ASH1L, YWHAZ, SNAP23, CREB3L4, SUDS3, B3GNT5, DAB1, CMPK1, DLG5, TMEM33, SMG7, ZNF354C, MAP4K4, ZFAND6, MBOAT1, TSEN15, RASAL1, BCDIN3D, VSIG10, RC3H1, INO80D, TAOK3, MRPL13, WDR33, MIER2, GZF1, FMR1, METTL4, MIPEP, CSNK2A1, MARVELD2, SF3B3, OGA, LRRC40, RACK1, NHSL1, PGM2, UGCG, RNF141, VPS13C, KLHL25, MRPL49, AQR, KLF7, BTBD1, LPP, PRMT5, NDUFA5, RNF213, KLHL3, ZNF200, PROM1, VNN1, AGPAT3, ERBIN, TMOD3, RTEL1, RAB4B, IKBKB, NRF1, ANKRD10, LEPROTL1, SLC7A11, CHERP, DOCK7, SDHC, ITCH, CKLF, PATJ, ANKRD22, ZKSCAN5, PKD1, PHF20L1, TMC5, MAP3K13, PDE12, OTUD6B, CCR6, HECTD1, EXOC1, DESI2, BECN1, ZGPAT, SRSF1, EIF4E, ZWILCH, AAGAB, TACSTD2, RAD51, VPS13A, PML, RALGAPB, ARHGAP27, HMGB3, NOP16, SNRPF, SOX9, PDZD2, MAU2, DTX4, NME7, RAMAC, BAZ1A, FAM156A, NSD3, LCORL, C1GALT1C1, CSE1L, LDAH, PPP6R3, DYRK2, IER5L, TBL1XR1, CASP3, TOMM40L, FAM32A, CYP51A1, CAND1, SPTLC1, TMEM69, BRWD1, FAM156B, LIN7C, B4GALT4, SPATS2L, CKAP4, TTC22, ATP1B1, PPFIA1, PPIP5K1, LACTB, AGGF1, CCDC57, CAPRIN1, DPP8, NCAPH2, NUF2, NDUFA6, MYL12B, KIFC2, STIL, GTF2A2, MGLL, CSNK1A1, RPE, LCLAT1, LRIF1, ICE1, SHCBP1, KNOP1, TNFSF10, CAPN5, SCAF11, RIOK3, ARF6, VPS35, DDX60L, TMPRSS3, UBE3A, PTK6, KLHL28, TJP1, LGALS4, SKAP2, MYO6, TRAFD1, SMG1, BRCC3, TOP2A, DOK4, NDE1, CLDN4, TCF7L2, LRCH1, ASB7, YWHAB, NUDT12, SETD4, RDH16, FAM199X, IGSF3, SKA2, ZBTB1, NET1, ARHGAP1, CTCF, ATP5MC3, ZNG1F, PLOD2, BLCAP, HACD3, RFX5, CEP128, TMBIM4, TRPM4, PLSCR1, ADGRF1, NEMP1, ZMYM2, LIMA1, GUSB, USP10, AHR, MRPS15, ACER3, USP24, BHLHE40, KCNE3, MSH5, LRBA, CEP152, MGAT2, TPD52, FRYL, RAB6C, PPFIBP2, PDZK1IP1, KDM5A, TES, SART3, POLR2B, SNX5, RHBDL2, ZRANB2, SEH1L, IQGAP1, LRRFIP1, NCAPH, UBE2A, ZMYND8, PARPBP, DNTTIP1, LRP10, H2AC6, R3HDM4, RFK, TSPAN5, TFRC, MPZL1, PUM2, SACK1H, C4orf46, CDCA7, FANCB, NSUN2, PACRGL, SDC1, CENPK, LETM2, NDUFC1, EIF3M, HSPA4, CDC50B, ANLN, TMEM53, LRRC8B, TRAK1, GPATCH4, PGRMC2, SPTLC2, ZNG1B, CD58, LYZ, NIF3L1, S100P, SPIN1, LYPLA1, CBR1, NCKAP1, BCAS1, KDM2A, SAPCD1, NFE2L1, PDLIM5, EP400, NQO1, IQGAP3, EAF1, KHDC4, SNRPA1, ZC3H13, LATS2, TMTC2, WDHD1, OMA1, FAM111A, AGPS, NAA40, MCCC2, WASL, KBTBD2, ZCCHC4, LIF, TOX3, LNPEP, TMEM41B, EFCAB14, KIAA1217, EXT1, ERCC6L, TFE3, PANK3, GALNT5, SLC25A44, GADD45GIP1, SCP2, REM2, KLHL20, RALGPS2, SF3A3, SLC15A4, RIGI, PHC3, OPA1, HMGCR, RRM1, SLC44A1, SGMS2, PLEKHB2, PI4K2B, TMEM164, IGSF9, PGAP4, RBM34, IGF2BP2, AMPD3, VRK3, MREG, CNOT6, SLC12A6, DENND1B, ITGA6, CGN, EFNA4, RAC1, CDIN1, PRRG4, MSMO1, CEACAM1, BCL2L1, TMEM170A, CEMIP2, CTDSPL, CDS1, RNF149, LTO1, RUNX1, KPNA2, KIF13A, PRR5L, ASPH, MR1, ZNF462, TSLIG2, FXYD3, HIRA, PBK, ZBED5, NR2C2, B3GALNT1, CTSE, ZNF341, APLP2, ACYP1, AACS, METTL15, STEEP1, TIMMDC1, PERP

Column: OTT-6-447-S4.xml.xls-t-test_p-value_threshold_0_01-Unnamed_142
Caption: Health. The fold changes of genes that were upregulated in cancer are also reported (**Supplementary Table 4**)  The fold change of genes that were upregulated in cancer
Genes (343): CALD1, ST3GAL2, SLC4A4, SIX1, GOLGA8A, RER1, CDC14A, CUL4A, CHI3L1, IGF2R, MAX, MAPK7, GK, ATG13, ERLIN1, COX7A1, PDE4D, SQSTM1, ID4, PPP6R2, NF2, FAM50B, GNG11, NPR2, LRRN3, ARL4A, PPP2R3A, DRC8, ACBD3, SAMHD1, IFIT5, DLC1, PTPN11, EHD1, FERMT2, TEK, CDY2B, FARS2, SLC1A1, VAMP5, PTGES, AKR1C1, HLA-C, PEDS1-UBE2V1, EXT1, CDC14B, CDH2, UBA7, PTGER3, LAMA4, CHRNE, PGM3, WWTR1, BDNF, TIMP2, HPCAL1, SRD5A2, NR2F1, RRP8, AKAP10, WIPI1, PRKD3, KCNJ8, XPNPEP1, ZNF174, MAB21L1, ITGA4, CHD1L, HERC4, EPHB3, SLC25A14, PPP2R1B, MLXIP, SIPA1L1, LEPROTL1, EXOG, CSF1, MBNL1, IL6ST, RANBP3, NGF, TNFAIP6, NR4A2, LPA, PARP3, IFI35, KIF1A, DYNLT1, PSMB10, USP2, SELPLG, ZNF225, IL13RA1, TPM2, RARS1, TPST1, MAPRE3, KIAA0513, TALDO1, TIMP4, TSPAN9, GTF2F1, PSG9, TAF13, LMO1, GLRX, TGFBI, IKBKB, TAOK2, ING1, SNAP23, LOXL2, CREB3, TRIO, SYNGR1, SOCS3, FGF5, CCL11, LOXL1, CD99, DCLRE1A, ACOX2, PLCB4, MAP2K2, ADD3, PTP4A1, MAP1A, NNT, RGS4, SNPH, COL1A2, RPS6KB1, PI4KB, LDB2, PLAA, SYMPK, NRP1, ABCB8, NFE2, TRO, MTMR2, ELK1, IFIT1, CUL4B, VCAN, GOLGA6L4, DCN, PBX3, GTF2H1, STC2, GLIPR1, PALM2AKAP2, PAFAH1B1, RASSF1, ATG14, HGF, CCL7, MRAS, ANGPT1, FOXO3B, PDE4A, TRIOBP, PPP1R3D, DDAH2, FGFR1, RPGR, SFSWAP, STS, ATP6V0E1, COLEC10, MMP3, FARP1, TRIM38, MPDZ, SLC19A1, AASS, GALNT10, CYB5B, HIP1, GAB2, PTGER1, WASHC5, RNF114, NOL12, DCAF1, CD63, IL6, NAP1L3, PF4, RUFY3, NHERF2, GJC1, ATXN10, TRAFD1, CLEC2B, CORO2B, GSTM4, UBE2V1, LPAR1, CIRBP, FGF2, COL3A1, NRP2, TGFB2, GINS4, CTSK, SPN, CDY1B, CREBL2, BICD1, TRAK2, IL13RA2, BTN2A1, STX4, WDR46, IL7R, KDELR3, HIC1, FCAR, IFT20, MPZL1, TSN, TNIK, AKR1B1, ZKSCAN7, CDC42, DCTN1, DCTD, AGGF1, TBX10, PSG5, ADAM10, SEMA3A, TMX4, BTRC, ASPH, ATP6V1C1, IL10RB, PGRMC1, SGSH, PBX1, ZER1, PHACTR2, PLOD1, AK2, APC, TBKBP1, ATP2B1, CDY1, GNB3, CDC16, PSG3, PJA2, RCVRN, TULP3, TIMP3, PML, PSG1, HSD11B1, ECE1, RARA, TCF21, GABARAPL1, PTPN21, UBTF, POLR2L, EYA4, TNFAIP2, GOLGA8B, ME3, TMOD1, ANPEP, GFPT1, PPIL2, SYNPO, SPINK2, RNF10, SMARCA2, EPAS1, GBA1, GPS2, RAB27A, FLOT1, GSTT2, PPM1F, ZFHX3, NR4A3, PRDM2, SMAD3, LTBP1, FANCA, GSTM1, CDH6, RAB35, FLT3LG, GIT2, ENG, GORASP2, CAPN5, ID3, ESS2, CDY2A, RBMS1, TFPI, GRK2, LY96, CD36, B9D1, SEL1L, SH2B3, PBX2, SPATA2, SOX10, MAPKAPK2, PSMB8, KIF23, NR4A1, STAT1, EIF2S2, CACNA1C, ALDH3B1, DIO2, PAPSS2, PLIN2, FBXO7, COL13A1, PSG6, RRBP1, ID2, PDE4DIP, SGCB, POR, DNAJB4, APAF1, FOXO3, DZIP1, NMT2, TMED1, ALK, OGFR, DYRK1A, DUSP1, ANXA11
